Paper: PMC11984844
Source: Rummagene, which extracts columns of genes from supplementary tables. Genes are given as human symbols even where the study used another organism, and not in the table's order.

Column: ADVS-12-2412985-s001.docx-5-cpd
Genes (8): C12orf57, C2, C3, C4A, C5, C6, C7, C9
